Paper: PMC3701287
Gene lists read by software from the paper's tables and supplementary files (Rummagene). Names were converted to human gene symbols, whatever the organism studied; row order is not kept.

Column: emm201349a.pdf-0-FZR1
Genes (7): DNAJB1 GIPC1 GIPC3 HMG20B MFSD12 PTGER1 TBXA2R
